Paper: PMC7870680
Gene lists read by software from the paper's tables and supplementary files (Rummagene). Names were converted to human gene symbols, whatever the organism studied; row order is not kept.

Column: Table_1.XLSX-Table_S1-A
Caption: another 11 cancer types. We found that IGF2BPs generally exhibited higher expression in cancer (**Supplementary Figures 1–3**)  Click here for additional data file
Genes (19): YTHDC1 FTO IGF2BP2 VIRMA WTAP YTHDF1 YTHDF3 IGF2BP3 METTL14 HNRNPC HNRNPA2B1 RBMX IGF2BP1 RBM15 YTHDF2 METTL3 ZC3H13 RBM15B YTHDC2

Column: Table_1.XLSX-Table_S1-B
Caption: another 11 cancer types. We found that IGF2BPs generally exhibited higher expression in cancer (**Supplementary Figures 1–3**)  Click here for additional data file
Genes (19): ALKBH5 WTAP VIRMA FTO YTHDF1 RBM15 HNRNPC RBMX YTHDF2 IGF2BP2 YTHDF3 HNRNPA2B1 METTL14 YTHDC2 RBM15B IGF2BP3 ZC3H13 METTL3 IGF2BP1
